Source: Rummagene, which extracts columns of genes from supplementary tables. Genes are given as human symbols even where the study used another organism, and not in the table's order.

Genes (184): ACOD1, ADAR, AIM2, ALDH1A1, ANKRD22, APOBEC3A, APOBEC3F, APOBEC3G, APOL1, APOL2, APOL3, APOL4, APOL6, ARHGAP23, ARID5A, ASPHD2, ATP10A, AXL, BATF2, BST2, CACNA1A, CASP10, CASP7, CBR1, CCDC194, CCDC200, CCL7, CCL8, CD274, CD69, CDCP1, CETP, CIITA, CMPK2, CMTR1, CNP, CREM, CXCL10, CXCL11, CXCL9, CXCR4, CYREN, DDX60, DHX58, DTX3L, DUSP8, EIF2AK2, EPSTI1, ETV7, FFAR2, FGL2, FKBP9, FLT3LG, GBP1, GBP2, GBP3, GBP4, GBP5, GMPR, GREM1, GTPBP1, HELZ2, HERC5, HERC6, HSH2D, IDO1, IFI16, IFI35, IFI44, IFI44L, IFI6, IFIH1, IFIT1, IFIT2, IFIT3, IFIT5, IFITM1, IFITM3, IL15, IL15RA, IL1RN, IL27, IRF1, IRF7, IRF8, IRF9, ISG15, ISG20, KLHDC7B, KREMEN1, LAP3, LCP2, LGALS9, LMNB1, LY6E, MIS18BP1, MLKL, MOV10, MT2A, MX1, MX2, MXI1, N4BP1, NEURL3, NLRC5, NMI, NRCAM, OAS1, OAS2, OAS3, OASL, P2RX7, PARP10, PARP12, PARP14, PARP9, PCMTD2, PDCD1LG2, PLSCR1, PML, PNPT1, PPM1K, PSMB8, PSMB9, PSME2, RBM43, RIGI, RNF144A, RNF149, RNF213, RNF31, RSAD2, RTP4, SAMD4A, SAMD9, SAMD9L, SCUBE3, SDC3, SERPINB9, SERPING1, SHFL, SHISA5, SIGLEC1, SLAMF8, SLC16A10, SLC22A14, SLC22A15, SLC30A4, SLC8A2, SLFN5, SP110, SP140, SP140L, SPATS2L, STAT1, STAT2, TAGAP, TAP1, TAP2, TBX21, TDRD7, TENT5A, TMEM140, TMEM229B, TNFSF10, TNFSF13B, TOR1B, TP53INP1, TRAFD1, TRANK1, TRIM14, TRIM21, TRIM22, TRIM34, TRIM56, TRIM69, TYMS, UBE2L6, USP18, WARS1, WDR19, XAF1, ZNF618, ZNFX1
Column: qiaf150_supplementary_data.xls-Supplementary_Table_S2-Unnamed_1

Genes (137): ADAR, ADM2, APOL6, ARID5B, ASNS, ATP10A, AXL, B4GALNT1, BST2, BTG2, CALCOCO1, CALN1, CD209, CD52, CHAC1, CIMAP1B, CMPK2, CNRIP1, CTSH, DDX60, DENND6B, DEPTOR, DHX58, DTX3L, EGR1, EGR2, EGR3, EIF2AK2, EPAS1, EPSTI1, ETV7, FAM156A, FBXO6, FOS, GPAT3, GPNMB, GPR68, H2AC6, HELZ2, HERC5, HERC6, HESX1, IER2, IFI16, IFI27, IFI35, IFI44, IFI44L, IFI6, IFIH1, IFIT1, IFIT2, IFIT3, IFIT5, IFITM1, IFITM3, IL27RA, IRF7, IRF9, ISG15, ISG20, ITPKA, JDP2, LAP3, LDHD, LGALS3BP, LGALS9, LTA4H, LY6E, MCUB, MT1F, MT1G, MX1, MX2, MYBPH, N4BP2L1, NAB2, NANOS1, NATD1, NLRC4, NLRP12, OAS1, OAS2, OAS3, OASL, PARP10, PARP12, PARP14, PARP9, PCDH12, PCK2, PHGDH, PIR, PLEKHA4, PLSCR1, PSAT1, PTGS2, RASGRF1, REC8, RIGI, RNF213, RSAD2, SAMD9, SAMD9L, SEMA3A, SESN2, SGMS2, SHFL, SHISA5, SIGLEC1, SLC11A1, SLC7A5, SLC7A8, SLCO4C1, SP110, STAP1, STAT1, TAP1, TGM4, TIPE3, TNF, TRIB1, TRIM22, TRIM34, TRIM69, TTC39B, TYMP, UBE2L6, USP18, UST, VCAM1, WARS1, XAF1, YPEL3, YPEL5, ZFP36, ZSCAN30
Column: qiaf150_supplementary_data.xls-Supplementary_Table_S3-Unnamed_1

Genes (886): AARS1, ABHD12, ABHD14B, ABHD4, ABI2, ACAD10, ACADVL, ACAT2, ACER3, ACLY, ACO2, ACOT7, ACP3, ACSS2, ADAMTS15, ADAMTS2, ADAR, ADCY1, ADCY9, ADM2, ADNP2, ADPRS, ADRM1, AEN, AGL, AGRN, AGT, AHNAK2, AHSA1, AIDA, AKAP7, AKR1A1, AKT1, ALDH16A1, ALDH1L2, ALYREF, ANKFY1, ANKRD45, ANKRD52, ANKRD9, ANXA2, AP1S2, APOBEC3C, APOBEC3G, APOL1, APOL6, ARF6, ARLN, ARNT, ARSB, ASNS, ATAD3A, ATF4, ATF5, ATG3, ATG4D, ATP10A, ATP1A1, ATP1B3, ATP2A2, ATP6V0A2, ATP6V0B, ATP6V1F, AUP1, AURKAIP1, AXL, AZU1, B3GALNT2, B3GNT5, B4GALNT1, B4GALT5, BABAM1, BABAM2, BANF1, BAX, BBS10, BCAS3, BCL2L11, BLVRA, BMP8B, BORCS8, BST2, BTBD7, BTD, BTF3, C1R, C3orf80, C9orf85, CALCOCO1, CALHM2, CALM1, CAND2, CARD19, CARHSP1, CARS1, CASP9, CAT, CBS, CCND3, CCNG2, CCT3, CCT5, CCT7, CCZ1B, CD209, CD276, CD320, CD37, CD4, CD47, CD52, CD70, CDC20, CDC25A, CDC45, CDCA3, CDCA4, CDCA5, CDCA8, CDK11B, CDK4, CEBPG, CENPB, CENPM, CENPX, CERK, CFLAR, CHAC1, CHAF1A, CHCHD3, CHFR, CHMP5, CIAO2B, CIDEB, CIMAP1B, CIT, CLCN5, CLDN23, CLDN7, CLEC5A, CLIC1, CLIC4, CLIP1, CLPB, CLSPN, CLSTN2, CMPK2, CMTM4, CMTR1, CNP, CNRIP1, CNTN1, COL6A1, COL6A2, COL6A3, COLGALT1, COPE, COPG1, COPRS, COQ8A, CORO1C, CPE, CPPED1, CPVL, CRACR2B, CRELD2, CSF1R, CST3, CSTF2, CTDSPL, CTPS1, CTSF, CTSG, CTSH, CUL1, CYC1, CYP1B1, DACH1, DCAF15, DDA1, DDIT3, DDX39A, DDX60, DEGS1, DENND2D, DENND6B, DEPDC5, DEPTOR, DHCR24, DHCR7, DHRS1, DHRSX, DHX58, DIAPH3, DIDO1, DLAT, DNAJA3, DNAJA4, DNAJB11, DNAJC18, DNAJC4, DNAJC8, DNMT1, DOHH, DOLK, DPAGT1, DRAP1, DTX3L, DYNC2I2, E2F1, EBP, ECE1, ECHDC2, EEF1A1, EHD4, EIF2AK2, EIF3F, EIF3H, EIF3L, EIF4B, EIF4EBP1, ELAC1, ELANE, ELF1, ELOVL5, ELP2, EMB, EMC6, EMC8, EMILIN2, EMP2, EMP3, ENHO, ENO1, ENOPH1, EPAS1, EPSTI1, ERAP1, ERFE, ERG28, ERGIC3, ERO1A, ERVK3-1, ESPL1, ESS2, EXO5, EXT2, F13A1, FADS1, FADS2, FAM174C, FANCC, FANCG, FASTKD5, FBXO6, FBXW5, FCER2, FCGRT, FDFT1, FDPS, FGD2, FGFR4, FHL2, FKBP4, FLAD1, FOXP2, FSCN1, FTL, FUCA1, FXYD6, FZD9, GABRA4, GAL, GALK1, GAPT, GARS1, GBP4, GCC2, GET3, GGA2, GLIPR2, GNB1, GNB2, GOLGA8N, GOLGA8O, GOLGA8Q, GOLGA8R, GOLGB1, GPAT3, GPAT4, GPNMB, GPR68, GPR84, GPT2, GSS, GSTK1, GTPBP1, GYG2, H2AX, H6PD, HAGH, HAUS8, HAX1, HDAC9, HELZ2, HERC5, HERC6, HESX1, HEXB, HFE, HIP1, HIRA, HLA-B, HMBS, HMG20A, HNRNPA1, HNRNPL, HOMER3, HPSE, HRAS, HSD11B1, HSD17B10, HSD17B7, HSP90AB1, HSPA1B, HSPA4L, HSPA9, HYOU1, IARS1, IARS2, ICMT, IER5L, IFI16, IFI27, IFI30, IFI35, IFI44, IFI44L, IFI6, IFIH1, IFIT1, IFIT3, IFIT5, IFITM1, IFITM3, IGBP1, IGFLR1, IGSF1, IKBKG, IL17RA, IL18BP, IL27RA, IL3RA, INCENP, INSIG1, IP6K2, IQGAP1, IRAG1, IRAK1, IRAK3, IRF7, IRF8, IRF9, ISG15, ITM2C, ITPKA, ITPR1, JDP2, JPH1, KARS1, KAT5, KAT6B, KATNIP, KCND2, KCNG1, KCP, KCTD18, KCTD5, KDM3A, KDM4A, KIF18B, KIF22, KIFC1, KLHL5, KPNB1, LAP3, LBR, LDHD, LEMD2, LEPROT, LETMD1, LGALS3BP, LGALS9, LGR4, LHX2, LMF2, LMNA, LMNB1, LMNB2, LNPK, LONP1, LPXN, LRRC14, LRRC45, LRRC8C, LRRFIP2, LRWD1, LSM4, LST1, LTA4H, LY6E, LYRM9, MACROH2A1, MAD2L2, MAN2A1, MANF, MAP2K2, MAP3K6, MAPKAPK2, MARS1, MAT2A, MBD3, MBLAC2, MBOAT7, MBTD1, MCM2, MCM3, MCM4, MCM5, MCM6, MCM7, MCM8, MCOLN1, MCUB, ME1, MED27, MEST, MEX3D, MFHAS1, MFSD12, MFSD2A, MGAT1, MICAL2, MICOS13, MIIP, MIMS2, MINDY2, MLF2, MLKL, MLLT6, MLST8, MLX, MMAB, MMACHC, MMP25, MOV10, MPEG1, MPHOSPH8, MPI, MPO, MPV17L2, MRPL27, MRPL49, MRPL55, MT-CO3, MTHFD1, MTHFD1L, MTHFD2, MTMR10, MVD, MX1, MX2, MXD4, MXRA7, MYBL2, MYD88, MYDGF, MYO19, N4BP2L1, NAB2, NAGA, NAGK, NAP1L1, NAPA, NATD1, NBR1, NCAPD3, NCAPH, NCAPH2, NCF2, NCLN, NCOA7, NECTIN2, NEDD4, NELFB, NETO2, NEU1, NEXN, NFATC2IP, NFE2L1, NIBAN1, NKG7, NME1, NMT1, NOL7, NONO, NPLOC4, NQO1, NRARP, NREP, NRGN, NSD2, NSDHL, NSFL1C, NTMT1, NTN1, NUP85, OAS1, OAS2, OAS3, OASL, OGDH, OGFRL1, ORAI3, OSBPL11, OSBPL5, P3H1, PAK1, PANK4, PAQR4, PARP10, PARP12, PARP14, PARP8, PARP9, PARVA, PATL1, PAXX, PBXIP1, PCDH12, PCK2, PCNP, PCYOX1, PDIA4, PDIA5, PDXK, PECAM1, PEX5, PEX6, PFDN2, PGAP6, PGD, PGP, PGPEP1, PHACTR3, PHB1, PHF11, PHF19, PHGDH, PI4K2B, PIK3CA, PINK1, PIP4K2B, PIR, PKMYT1, PKP2, PLAU, PLB1, PLCG2, PLD4, PLEKHA4, PLOD1, PLOD3, PLPPR3, PLSCR1, PM20D2, PML, PNPT1, PNRC1, POGLUT3, POLA2, POLD1, POLD2, POLD4, POLR2J, POMT2, POP7, PPP1R3G, PPP4R1, PPP4R3A, PPP5C, PRCP, PRELID1, PRMT1, PRPF19, PRTN3, PSAT1, PSMA7, PSMB8, PSMB9, PSMC3, PSMC3IP, PSMC4, PSMD11, PSMD2, PSMD8, PSME2, PSMG3, PSPH, PTBP1, PTGFRN, PTPN1, PTPN11, PTPN14, PTPN7, PTX3, PUF60, PURA, PYCARD, PYHIN1, QSOX1, RAB23, RAB40B, RAB4A, RAB5C, RAB8B, RABL6, RAD54L, RANGAP1, RASGRF1, RASSF4, RB1CC1, RBCK1, RBKS, RCN1, RDH11, REC8, RECQL4, RELB, RHBDD2, RIGI, RNASEH2A, RNF149, RNF212, RNF213, RNF217, RNF31, RNH1, RPL10, RPL15, RPL19, RPL27A, RPL29, RPL3, RPL37A, RPL4, RPL7A, RPN1, RPS4X, RPS6, RPS8, RRM2, RSAD2, RSL1D1, RTEL1, RTN4, RTN4R, RUBCNL, RUSC1, RYR1, SAC3D1, SACK1H, SAMD1, SAMD9, SAMD9L, SAP30, SATB1, SCAMP3, SCRN2, SCYL1, SDC4, SEC22C, SEC24D, SEC61A1, SECISBP2L, SECTM1, SELENOI, SEMA3A, SEMA6C, SENP5, SENP6, SEPTIN11, SERINC3, SESN2, SESN3, SF3A2, SFMBT1, SFXN5, SGCB, SGPL1, SH3BGR, SH3BGRL3, SHB, SHFL, SHISA5, SHMT2, SIAE, SIGLEC1, SIGLEC6, SLA, SLC11A1, SLC12A7, SLC1A5, SLC20A1, SLC25A42, SLC25A5, SLC26A6, SLC2A4RG, SLC31A1, SLC35D2, SLC38A5, SLC3A2, SLC40A1, SLC43A3, SLC4A2, SLC4A3, SLC52A2, SLC67A2, SLC6A9, SLC7A1, SLC7A5, SLC9A1, SLCO4C1, SLITRK4, SMARCA2, SMARCD2, SMC1A, SMIM1, SMIM10, SMIM29, SNRNP25, SNRPB, SNX18, SNX8, SOX4, SP110, SPATA7, SPATS2L, SPC24, SPG21, SPHK1, SPINDOC, SPN, SPTB, SRA1, SRF, SRSF4, SSNA1, SSRP1, ST14, STAP1, STAT1, STAT2, STING1, STIP1, STK3, STYXL1, STYXL2, SUMF1, SURF4, SUV39H1, SYCP2L, SYF2, TACC1, TAF6L, TAGAP, TAGLN2, TALDO1, TAP1, TAP2, TBCD, TCF19, TCF3, TCOF1, TEDC2, TFDP1, TGM4, TIMELESS, TIMM10, TIMM44, TIMP3, TIPE3, TJP2, TK1, TKTL1, TLNRD1, TLR2, TMEM123, TMEM150B, TMEM160, TMEM229B, TMEM97, TMOD1, TMPO, TMSB10, TNFSF13B, TNN, TOMM20, TOMM40, TOP2B, TOPBP1, TOR1B, TOR2A, TOR3A, TP73, TRHDE, TRIB3, TRIM14, TRIM21, TRIM22, TRIM25, TRIM5, TRIM69, TSEN15, TSPAN31, TSPAN4, TSPYL1, TTC3, TTC7B, TUBA1C, TUBB6, TUBG1, TUT7, TXNIP, TXNL4A, TYMP, U2AF2, UBAC1, UBE2A, UBE2D2, UBE2J1, UBE2L6, UBE2S, UBL3, UBXN2B, UGGT1, UHRF1, ULBP1, UNC93B1, UQCRC1, USF1, USH1C, USP1, USP13, USP18, VASP, VAT1, VIM, VOPP1, WARS1, WBP1, WDR1, WDR18, WDR49, WDR62, WDR7, WDR91, XAF1, XPNPEP3, XPOT, XRCC3, YARS1, YBX1, YIF1A, YIPF3, YKT6, YPEL3, YPEL5, YWHAH, ZEB2, ZMYND12, ZNF197, ZNF33B, ZNF366, ZNFX1, ZSCAN30
Column: qiaf150_supplementary_data.xls-Supplementary_Table_S4-Unnamed_1

Genes (150): ACKR2, ALK, APEX1, ATAD3A, ATF4, BDNF, BMP10, BRCA1, BTK, CCL2, CD274, CD276, CD38, CD40LG, CEBPA, CGAS, CITED2, CLDN7, CLEC12A, CLPP, CNOT7, CX3CL1, DHCR24, DOCK8, DUSP11, EGF, EGFR, EIF2AK2, EIF2AK4, EIF4E, ELK1, EPHA2, ESR2, ETV7, F2, F3, FADD, FCER1G, FOSL1, FOXC1, FZD9, GAPDH, GPER1, GSTO1, HNRNPU, IFNA14, IFNA2, IFNA4, IFNAR1, IFNAR2, IFNB1, IFNE, IFNG, IFNK, IFNL1, IFNL2, IFNL3, IFNL4, IGF1, IKBKE, IKZF1, IKZF3, IL10RA, IL1A, IL1RN, IL21, IL4, IMMT, INS, IRF1, IRF3, IRF5, IRF7, IRF9, IRGM, ISG15, KLF7, KRAS, LEP, MAP3K8, MAPK1, MAPK14, MAVS, MEF2A, MIF, MRTFB, MSC, MYC, NCOR1, NGLY1, NKX2-3, NONO, NRAS, OGA, PAF1, PARP9, PGR, PLCG2, PML, PNPT1, POU2AF1, PRDM16, PRKCE, PRKCI, PRL, PTGER4, PTPN11, RACK1, RB1, RC3H1, RIGI, RNASEH2B, SAMSN1, SASH1, SENP3, SERPINE1, SETDB1, SGPL1, SIRT1, SMARCA4, SMARCB1, SOCS1, SP110, SPI1, SRF, STAG2, STAT1, STAT2, STAT3, STAT6, STING1, SYVN1, TERT, TGM2, TICAM1, TLR3, TLR7, TLR9, TNK1, TREM1, TREX1, TRIM24, UBA7, USP18, USP8, VCAN, WWTR1, ZBED2, ZBTB10, ZNF598
Column: qiaf150_supplementary_data.xls-Supplementary_Table_S6-Supplementary_Table_S6_Upstream_regulators_identified_by_analysis_of_143_DEGs_between_10_μg_ml_RTD-1_treated_and_control_THP-1_cells

Paper: PMC12666533
